Paper: PMC2852384
Gene lists read by software from the paper's tables and supplementary files (Rummagene). Names were converted to human gene symbols, whatever the organism studied; row order is not kept.

Column: 1741-7007-8-23.nxml--Gene
Caption: cDNA was generated as described previously [37]. The standard PCR reaction was performed for **2**  RT primer sequences for human ankyrin repeat and suppressor of cytokine signalling (SOCS) box proteins (ASBs)ASB1ASB2ASB3ASB4ASB5ASB6ASB7ASB8ASB9ASB10ASB11ASB12ASB13ASB14ASB15ASB16ASB17ASB18
Genes (18): ASB1 ASB10 ASB11 ASB12 ASB13 ASB14 ASB15 ASB16 ASB17 ASB18 ASB2 ASB3 ASB4 ASB5 ASB6 ASB7 ASB8 ASB9
